Paper: PMC6861651
Source: Rummagene, which extracts columns of genes from supplementary tables. Genes are given as human symbols even where the study used another organism, and not in the table's order.

Column: main.nxml--Unnamed_19
Caption: (FDR < 0.05 and < 2-fold changes) and an abbreviated version is presented in **Table 3**  Selected list (first 20 genes) of the genes differentially expressed at FDR < 0.05 and at < 2-fold change difference, in sea bass scales from treated versus control animals. The complete list with the expression and annotation for the 417 genes with differential expression under these limits (FDR < 0.05 and FC < 2) can be consulted in Supplementary Table 2. Normalized expression levels in each experimental group are presented in fragments per kilobase of exon model per million reads mapped (fpkm) and significant differential expression for each comparison is presented in Log2 fold change (FC). The final annotation reached using the preference order strategy (Fig. 1 and Table 4) is presented, with the accession numbers from Swiss-Prot, Genbank or from the sea bass genomeSymbolLUMH1F0COL6A1FBLN7MFAP4SESN1PAPLN–ZBTB16LADDMMP2OLFM2LCN1UMODPAMR1SOST
Genes (13): C1QL4 ASAH2 CUZD1 THBS1 DUSP5 NOCT MME PSMB8 FAM111A TECTA EGR3 DDIT4L MUC2

Column: main.nxml--Unnamed_18
Genes (14): COL6A1 FBLN7 MMP2 UMOD ZBTB16 LUM SOST OLFM2 MFAP4 PAPLN PAMR1 SESN1 H1-0 LCN1

Column: mmc1.xls-All-Unnamed_21
Caption: Multimedia component 1
Genes (214): KLF2 PRF1 CYP51A1 USP47 TAOK2 TPSB2 PMEL EPHA2 TNFRSF6B CREM PTPRB ZNF420 FGB MR1 GADD45B DUSP5 ODC1 SPIDR THBS1 MTHFD2 RPA1 APOA1 IFITM2 CDCA7L KLF4 ZFP36 SCUBE1 EPGN MTHFD1L PIM1 NUTF2 CILP2 CHAC1 TECTA DUSP1 TRIB1 HES4 LYG1 JUNB GATD3 CYP1B1 G2E3 RNF213 NANS ACTB UBE2B PSMB8 CDCA7 TRIM39 C1QL2 ANO5 SAMD9 FGA TTC27 NOXO1 B4GALNT2 BRIX1 MX2 GIMAP4 MSMB MUC2 PER2 FOSB DHX58 CNGA1 PRSS35 MYC SLURP1 C1QTNF6 PLAAT4 SIK2 EEF2 HMGCR CUZD1 AGR2 MMP13 ATP5MC3 SOCS3 JDP2 PHLDA2 NR4A3 ADAMTS18 URGCP OTC ARL10 TCN1 PRDM1 POLD3 PRSS48 TENT5A RCN3 GLUL SERPINE1 SOX11 PRR15L WFIKKN2 DUSP2 SLC6A11 IER2 ATF3 HSPE1 PPRC1 SMAD9 ZG16 GPX7 ITGB1 BPHL RTP3 DDIT4L PLEKHF2 RGS2 SOX4 HTRA1 CRACR2A PTDSS1 MAMDC2 MSMO1 RNF26 IGFBP6 LDLRAP1 ADH5 LYZ CH25H VTN ITPRIP MOG BTBD6 JUND LAMC2 CTHRC1 EGR3 CCNG2 CLEC4E SOX3 APMAP CXCL14 MCM3 SNRPG UMOD SLC25A15 PRSS36 SMYD2 PTGS2 CIPC CA4 EMILIN3 F2RL2 PHGDH NR4A1 PSAT1 NSDHL TMPRSS6 NAB1 CDA CCN1 TKT RGS1 MX1 SNX33 COL10A1 CCDC43 MS4A8 NID1 SLC38A2 ASS1 ZNF436 SMOC1 LCP2 PML CIART NFKBIA CEBPB HSD3B7 ALOXE3 GPRC6A FAM111A ZBED4 EIF3D SACS EPX PCOLCE S100A10 KRT13 PIF1 TSTD1 SQLE EBP DKK3 HBEGF MME EGR1 BACH2 PSCA VPS52 FOXF2 NOCT PPIA DUSP6 WNT9B CBLN2 RSAD2 MS4A15 SAMHD1 RAD23B LRRC31 PPP1R15B C1QL4 ENDOD1 ASAH2 FOXK2 RPA2 LAMB3 SLC13A5 GALNT8

Column: mmc2.xls-Folha1-Unnamed_18
Caption: Multimedia component 2
Genes (306): LUM POSTN PEX6 DNMT1 FASTK ATP5MG UHRF1 SOX7 LAMC2 SLC1A4 ETFA RNLS PPEF2 EIF4G2 SLC16A8 TOPORS ATXN2L ADGRA3 NOP16 SRPK2 TECTA FKBP9 ATP5MC3 PIM1 TYRP1 MCRIP1 SNRPD3 RNASET2 KPNA2 SOST LCN1 FRS2 SDHC FSCN1 PTGS1 GAN CCN2 CSRNP1 SC5D GLG1 PSMB8 GLIPR1 EML3 ZFAND5 DCTD CYLD ATP5F1C RNF213 CXADR DIPK1C EIF5A CYB5B BGN NAP1L4 SPAG7 SRM CMPK1 SNUPN ZBTB16 SGMS2 ZNF513 CD9 HADH TESK1 UMOD IRF1 SLC4A4 CEBPA BRMS1L SLC7A5 PAPLN COL17A1 MCM5 MMP19 PSMA8 IER3 DNAJB6 UQCR11 KANSL1 ALG8 STAT4 SATB2 SHMT1 EXOC3L4 AOC3 SERPINF1 KRT13 APMAP MUC2 KLKB1 JUN GPI DHCR7 GM2A PRPF19 NOP2 SNRPD2 COL6A1 NLRC3 ETV6 KHSRP BTF3L4 F2RL1 CBX5 DEDD CORO1C ACP1 ATP5F1E RGS8 GLO1 NCSTN MIF RPS14 TMA7 BCCIP COX8A HLA-DPA1 SDC4 SLC16A7 C1QBP HMGA1 CMAS ASXL1 ELF3 PRMT1 EIF1AX COL2A1 DSPP CALM1 HARS1 GSN SLC25A33 SRA1 IRX1 PCSK9 MCM7 STAT3 ABCC5 PI4KB DLST RBM8A DUSP16 COL11A1 FOXN1 PSMC6 LRPPRC UNC45A PSMD7 ATP7B VPS16 MMP2 ARPC4 CNDP2 SOCS3 ENSA PHC3 MEPCE NOA1 ALAS1 GPX1 EZH1 LIMK2 PPP5C PSMD12 FKBP3 NR1D2 SNRPE SPP1 OLFM2 OLFM4 RBM38 GRAMD2B GPR31 MID1IP1 MFAP4 NEDD9 FARS2 TBCA HSPA4 OSR1 ATP5PD SESN1 PKHD1L1 EIF4A1 HADHA PCNA TENT5A SET SOWAHC MMP14 ELAVL1 SUB1 KANSL2 ZNF318 PFDN5 SACK1B EXT1 LIPG GATA3 CEACAM5 FCRL2 EIF2S2 FOXC1 GMFB FBLN7 PSMD14 COL16A1 PSMB7 STAU2 H1-0 FBL DPP3 USP18 SH2B1 CHAD PPP1R3C ALDOB ASNS CALR NUPR1 MCM6 USP12 ATP5PO S100A13 SLC25A21 MCM2 KIF1B MCM4 PANX3 PSMA4 PAMR1 TMA16 ATP5PF KIAA0408 SLC7A11 SDHB EIF4EBP1 ACTC1 POMP PSMB1 FOXK2 ACTA2 RASEF ZNF609 RFTN1 TFAP4 RNF180 C1D SFXN1 ANXA1 PBDC1 S100A1 SAMHD1 CAPN3 STIP1 TSC22D2 VWA7 UBR2 NET1 LAMC1 DAD1 TSC22D1 ARID1B TFDP1 IFI44 CBX7 NFIL3 ZFC3H1 PIM3 AGFG1 TSEN54 PAK6 SHMT2 LSM4 STMN1 CASP3 NDUFA12 SSH1 NCEH1 HSPD1 RPA3 ACAT1 KLF13 NME3 NUMB ATG13 LIMD2 GRB10 RANBP1 ALDH1L1 FKBP4 DECR1 METRNL GJA1 HELLS PFDN1 SGK1 YPEL3 ADHFE1 AGR3 DFFA GPD1L PTCD3 OGFR PPA1 SCFD1
